Source: Rummagene, which extracts columns of genes from supplementary tables. Genes are given as human symbols even where the study used another organism, and not in the table's order.

Genes (7): SCGB1A1, SNAI2, SNAI1, CDH1, ATP5F1B, RPL13A, TP63
Column: antioxidants-11-02018.nxml--Gene_Name
Caption: using the “Genorm” software (Genorm; Primer Design, Southampton, UK). Primer pairs are presented in **Table 1**  Primers sequencesCDH1VIMENTINZEB-1SNAIL1SNAIL2TP63SCGB1A1RPL13AATP5B

Paper: PMC9598207
